Paper: PMC12643514
Source: Rummagene, which extracts columns of genes from supplementary tables. Genes are given as human symbols even where the study used another organism, and not in the table's order.

Column: jciinsight-10-195743-s111.pdf-3-Gene_name
Genes (8): ACAT1, ACSF3, ACSL4, ACSL6, ELOVL1, ELOVL7, GCDH, SLC27A2

Column: jciinsight-10-195743-s111.pdf-4-CBR4
Genes (36): ABHD15, ACACA, ACLY, ACSBG1, ACSBG2, ACSL1, ACSL3, ACSL5, ACSS1, ACSS2, DLAT, DYRK1B, ELOVL2, ELOVL3, ELOVL4, ELOVL5, ELOVL6, FASN, HACD1, HACD2, HSD17B12, HTD2, MLYCD, PDHA1, PDHA2, PGRMC2, PPT1, PPT2, RORC, SH3PXD2B, SOX8, SPTLC2, TECR, VPS13B, XBP1, ZNF516

Column: jciinsight-10-195743-s113.xlsx-Fig_S2B-Fig_S2B
Genes (5): CDH1, SNAI1, SNAI2, TWIST1, ZEB1
